Paper: PMC7944050
Source: Rummagene, which extracts columns of genes from supplementary tables. Genes are given as human symbols even where the study used another organism, and not in the table's order.

Column: mmc1.docx-0-Gene
Caption: Multimedia component 1
Genes (52): SNAI1, ZEB1, SLC2A3, TWIST1, PDK1, SLC43A1, HMOX1, SLC2A1, SLC16A3, SNAI2, GLS, SLC16A8, CDH2, SLC16A1, SLC7A8, CDH1, CDO1, SLC43A2, ACTB, MAP1LC3B, ADO, FBXO15, CGN, SLC7A5, ACTA2, TGFB2, GSTM1, PPAT, NAMPT, CDH3, MT-ND6, SOD1, GSTP1, CSAD, GSS, CAT, HK2, SLC6A14, GCLC, PKM, GPX1, GSR, GLS2, PDHA1, HK1, SLC3A2, SLC16A7, SLC1A5, SOX9, LDHB, MAP1LC3A, SLC7A11
